Source: Rummagene, which extracts columns of genes from supplementary tables. Genes are given as human symbols even where the study used another organism, and not in the table's order.

Genes (7): FOXO3, CDH1, MPO, IDH1, ELANE, CDH2, ATF5
Column: fimmu-14-1183465.pdf-10-Unnamed_0

Paper: PMC10244780
